Paper: PMC4574092
Source: Rummagene, which extracts columns of genes from supplementary tables. Genes are given as human symbols even where the study used another organism, and not in the table's order.

Column: 12876_2015_Article_342.nxml--Function
Caption: subjects reveals a relatively low intergroup variability in gene expression profiles. A total of **1**  Differentially expressed genes in the intestine of insulin-resistant compared to insulin-sensitive subjectsIntestinal peptidesGKN1GKN2VIPInflammation and oxidative stressDUSD1S100A8S100A9IL1BGPX8FOSJUNTransportersSLC2A3Extracellular matrixMUC2MUC6MMP7VIL1Digestive functionsLCTGLB1PNLIPRP2PRSS1ELA3AImmunityHLA-AHLA-CHLA-FHLA-DQA1HLA-DQB1HLA-DRB1HLA-DRB4Cholesterol homeostasisAPODAPOA1
Genes (28): APOA1 APOD CELA3A FOS GKN1 GKN2 GLB1 GPX8 HLA-A HLA-C HLA-DQA1 HLA-DQB1 HLA-DRB1 HLA-DRB4 HLA-F IL1B JUN LCT MMP7 MUC2 MUC6 PNLIPRP2 PRSS1 S100A8 S100A9 SLC2A3 VIL1 VIP
